Paper: PMC5390097
Source: Rummagene, which extracts columns of genes from supplementary tables. Genes are given as human symbols even where the study used another organism, and not in the table's order.

Column: hgv201711-s1.xls-Supplemental_Table_1-Supplemental_Table_1_Investigated_gene_list_and_genomic_location
Caption: The study population consists of 52 unrelated patients with atypical sex development (**Supplementary Table 3**)  Click here for additional data file
Genes (72): AKT1, AKT2, CBL, CRKL, DUSP6, ETV1, ETV4, ETV5, EXT1, EXT2, FGF1, FGF10, FGF11, FGF12, FGF13, FGF14, FGF16, FGF17, FGF18, FGF19, FGF2, FGF20, FGF21, FGF22, FGF23, FGF3, FGF4, FGF5, FGF6, FGF7, FGF8, FGF9, FGFBP1, FGFR1, FGFR2, FGFR3, FGFR4, FGFRL1, FOXO1, FRS2, GAB1, GRB14, GRB2, IL17RD, JAK1, JAK2, JAK3, KL, MAPK1, MAPK14, MAPK3, MAPK8, MAPK9, PIK3CA, PIK3CB, PIK3CD, PIK3CG, PRKCA, PRKCB, PRKCG, PTPN11, SHB, SOS1, SOS2, SPRY1, SPRY4, STAT1, STAT3, SULF1, SULF2, TSC2, TYK2

Column: hgv201711-s1.xls-Supplemental_Table_3-Unnamed_6
Caption: The study population consists of 52 unrelated patients with atypical sex development (**Supplementary Table 3**)  Click here for additional data file
Genes (24): AKT2, CRKL, ETV1, ETV4, ETV5, EXT1, FGF12, FGF13, FGF14, FGF16, FGFR2, GAB1, GRB14, JAK1, JAK2, KL, PIK3CA, PIK3CB, PRKCB, PTPN11, SHB, SOS1, SOS2, SPRY3
